Gene lists read by software from the paper's tables and supplementary files (Rummagene). Names were converted to human gene symbols, whatever the organism studied; row order is not kept.

Genes (47): C6orf141, C9orf152, CCL2, CLDN4, CRISP3, CTSL, CWH43, DNAJC15, DTNA, ELMO1, EPYC, FAM177A1, FCGR2B, GCNT3, GJB1, HGD, HSD17B2, IFI44L, IFIT1, IGFBP1, IL10RA, IL20RA, LRATD2, MANSC1, MRC1, MT1E, MT1F, MT1G, MT1H, MT1M, MT1X, MX1, PHYHIPL, PLAAT3, PLCB4, PLXDC2, SLC15A1, SLC30A2, SLC5A1, SLC60A1, SRD5A3, TCN1, TNS1, TPD52L1, TREM1, UPK1B, WIPF1
Column: 41598_2020_Article_63798.nxml--Symbol
Caption: COC users compared to control samples; the top 50 genes are shown in Table **4**  Top 50 differentially expressed genes in endometrial biopsies from COC users compared to controls presented hierarchically by adjusted P valueMT2AMT1MMT1JPMT1AS100PMT1FMT1XDHCR24MT1LMT1HL1ATRNL1MT1GMT1BSLC30A2MFSD4AMT1HMT1EAIMP1FABP5SLC5A1PLXNC1SFNCATSPERBAVPR1AANXA2TMEM154STEAP1BNC2PLA2G2ADEPDC1BLURAP1LESR1OTUB2TRIM5TC2NL3MBTL3GPX1ZNF750CAPZA2MMP7DPP6LPCAT2CPED1PRELPACACBFXYD3RHPN2

Genes (45): ACACB, AIMP1, ANXA2, ATRNL1, AVPR1A, BNC2, CAPZA2, CATSPERB, CPED1, DEPDC1B, DHCR24, DPP6, ESR1, FABP5, FXYD3, GPX1, L3MBTL3, LPCAT2, LURAP1L, MMP7, MT1A, MT1B, MT1E, MT1F, MT1G, MT1H, MT1HL1, MT1M, MT1X, MT2A, OTUB2, PLA2G2A, PLXNC1, PRELP, RHPN2, S100P, SFN, SLC30A2, SLC5A1, SLC60A1, STEAP1, TC2N, TMEM154, TRIM5, ZNF750
Column: 41598_2020_Article_63798.nxml--SYMBOL

Paper: PMC7181869
